Source: Rummagene, which extracts columns of genes from supplementary tables. Genes are given as human symbols even where the study used another organism, and not in the table's order.

Genes (11): ADAM10 ADAM17 ADAM9 ASGR1 CD55 LRP1 LRP8 TECTA TECTB TMPRSS2 VLDLR
Column: antioxidants-12-00483.nxml--SARS-CoV-2_Receptor
Caption: used as viral entry mediators. The results of the Cys analysis are shown in **Table 3**  Proteins of interest were analyzed for their relative Cys content. Tissues highlighted in red are proposed as most prone to oxidative stress because they are poor in cysteineACE2LRP1TMPRSS2TMPRSS11DADAM17ADAM10ADAM9DPP4UFOCD209/DC-SIGNTECTATECTBP2RX3CDHR3NRP1BiP/GRP78CARBasiginSCARB2ITA-2DAFPSGL-1Kremen-1PVRFcRnLRP2/megalinCubilinHAVR1LRP-8VLDLRK319LASGR1CD209L/L-SIGN

Paper: PMC9952211
